Gene lists read by software from the paper's tables and supplementary files (Rummagene). Names were converted to human gene symbols, whatever the organism studied; row order is not kept.

Genes (5): CYP27B1, CYP2R1, CYP3A4, HNRNPC, VDR
Column: biomolecules-15-01321.nxml-Table_11-Gene

Paper: PMC12467876
